Paper: PMC8147351
Gene lists read by software from the paper's tables and supplementary files (Rummagene). Names were converted to human gene symbols, whatever the organism studied; row order is not kept.

Column: genes-12-00683.nxml--Genes
Caption: of each “subregion-gene pair” was counted. The top 500 pairs were candidate “subregion-gene pairs”. **Table 2**  The important “subregion-gene pairs” with numbers greater than 20. GL_ML_DG = the granule cell layer and molecular of the dentate gyrus; CA4 = cornu ammonis 4 regionCAMTA1PCSK5TSBP1-AS1LRRC4CKIF26BLINGO2NRXN1TRAPPC9FHITNAV2LINC01317KIAA1217PTPRN2RYR3
Genes (12): CAMTA1, FHIT, KIAA1217, KIF26B, LINGO2, LRRC4C, NAV2, NRXN1, PCSK5, PTPRN2, RYR3, TRAPPC9
